Source: Rummagene, which extracts columns of genes from supplementary tables. Genes are given as human symbols even where the study used another organism, and not in the table's order.

Genes (8): ALAS2, CAD, COX4I2, GATA1, KLF1, LPIN2, MVK, VPS4A
Column: v1.xml-Table_1-Gene

Paper: PMC9021540
